Paper: PMC6061158
Source: Rummagene, which extracts columns of genes from supplementary tables. Genes are given as human symbols even where the study used another organism, and not in the table's order.

Column: 125_2018_4641_MOESM1_ESM.xlsx-ESM_Table_1-Unnamed_1
Caption: validation and content of the assay are available in electronic supplementary material [ESM] Table **1**  (XLSX 62 kb)
Genes (69): AGRP, CCL2, CCL20, CCL3, CCL4, CD40, CD40LG, CSF1, CSTB, CTSD, CTSL, CX3CL1, CXCL1, CXCL16, CXCL6, DKK1, EGF, ESM1, FABP4, FAS, GAL, GDF15, HAVCR1, HGF, IKBKG, IL18, IL1RN, IL27, IL4, IL6, IL6R, ITGB1BP2, KITLG, KLK11, KLK6, LEP, MB, MMP10, MMP12, MMP3, MMP7, MPO, NGF, NPPB, PAPPA, PECAM1, PLAUR, PRL, PTX3, REN, RETN, RNASE3, S100A12, SELE, SELPLG, SIRT2, SPON1, SRC, TEK, TF, TNFRSF10B, TNFRSF11B, TNFRSF1A, TNFRSF1B, TNFSF10, TNFSF11, TNFSF14, VEGFD, XPNPEP2

Column: 125_2018_4641_MOESM1_ESM.xlsx-ESM_Table_2-ESM_Table_2_missing_proteins_in_each_cohort
Caption: validation and content of the assay are available in electronic supplementary material [ESM] Table **1**  (XLSX 62 kb)
Genes (7): IL4, ITGB1BP2, MMP1, MUC16, NPPB, PAPPA, XPNPEP2

Column: 125_2018_4641_MOESM1_ESM.xlsx-ESM_Table_2-Unnamed_3
Caption: validation and content of the assay are available in electronic supplementary material [ESM] Table **1**  (XLSX 62 kb)
Genes (11): CSTB, ITGB1BP2, LEP, NPPB, PAPPA, PRL, PTX3, SELE, SIRT2, TNFSF11, XPNPEP2

Column: 125_2018_4641_MOESM1_ESM.xlsx-ESM_Table_2-Unnamed_6
Caption: validation and content of the assay are available in electronic supplementary material [ESM] Table **1**  (XLSX 62 kb)
Genes (16): CCL3, CXCL16, FABP4, IKBKG, ITGB1BP2, LEP, NPPB, PAPPA, PRL, PTX3, SELE, SIRT2, TNFSF10, TNFSF11, TNFSF14, XPNPEP2

Column: 125_2018_4641_MOESM1_ESM.xlsx-ESM_Table_2-Unnamed_12
Caption: validation and content of the assay are available in electronic supplementary material [ESM] Table **1**  (XLSX 62 kb)
Genes (23): CCL3, CD40LG, CHI3L1, CXCL16, IKBKG, IL27, IL4, ITGB1BP2, KLK11, LEP, MB, MMP3, MPO, NGF, NPPB, PRL, PTX3, S100A12, SELPLG, SIRT2, TNFSF11, TNFSF14, XPNPEP2

Column: 125_2018_4641_MOESM1_ESM.xlsx-ESM_Table_2-Unnamed_15
Caption: validation and content of the assay are available in electronic supplementary material [ESM] Table **1**  (XLSX 62 kb)
Genes (24): CCL3, CD40LG, CHI3L1, CXCL16, FABP4, IKBKG, IL1RN, IL27, IL4, ITGB1BP2, KLK11, LEP, MB, MMP3, NGF, NPPB, PRL, PTX3, S100A12, SELPLG, SIRT2, TNFSF11, TNFSF14, XPNPEP2

Column: 125_2018_4641_MOESM1_ESM.xlsx-ESM_Table_3-ESM_Table_3_Discovery_sample_CARDIPP_n_708_Cox_regression_results_adjusted_for_age_and_sex
Caption: validation and content of the assay are available in electronic supplementary material [ESM] Table **1**  (XLSX 62 kb)
Genes (66): AGRP, CASP8, CCL2, CCL20, CCL3, CCL4, CD40, CD40LG, CHI3L1, CSF1, CTSD, CTSL, CX3CL1, CXCL1, CXCL16, CXCL6, CXCL8, EGF, ESM1, FABP4, FAS, FGF23, GAL, GDF15, HBEGF, HGF, IL16, IL18, IL27, IL6, IL6R, KITLG, KLK11, KLK6, LEP, MB, MMP1, MMP10, MMP12, MMP3, MPO, MUC16, OLR1, PAPPA, PECAM1, PLAUR, PRL, REN, RETN, RNASE3, S100A12, SELE, SELPLG, SPON1, SRC, TEK, TF, TNFRSF10B, TNFRSF11B, TNFRSF1A, TNFRSF1B, TNFSF10, TNFSF11, TNFSF14, VEGFA, VEGFD

Column: 125_2018_4641_MOESM1_ESM.xlsx-ESM_Table_4-ESM_Table_4_Replication_sample_n_503_Cox_regression_results_adjusted_for_age_and_sex
Caption: validation and content of the assay are available in electronic supplementary material [ESM] Table **1**  (XLSX 62 kb)
Genes (29): CCL4, CD40, CHI3L1, CSF1, CTSD, CXCL16, FABP4, FGF23, GDF15, HGF, IL16, IL18, IL27, IL6, LEP, MMP12, MMP3, MUC16, PAPPA, REN, RETN, S100A12, SELPLG, SPON1, TNFRSF10B, TNFRSF11B, TNFRSF1A, TNFRSF1B, VEGFA

Column: 125_2018_4641_MOESM1_ESM.xlsx-ESM_Table_6-ESM_Table_6_Replication_sample_after_exclusion_of_7_cases_of_stroke_n_496_Cox_regression_results_adjusted_for_age_and_sex
Caption: validation and content of the assay are available in electronic supplementary material [ESM] Table **1**  (XLSX 62 kb)
Genes (27): CCL4, CD40, CHI3L1, CSF1, CXCL16, FABP4, FGF23, GDF15, HGF, IL16, IL18, IL27, IL6, LEP, MMP12, MMP3, MUC16, PAPPA, REN, RETN, S100A12, SPON1, TNFRSF10B, TNFRSF11B, TNFRSF1A, TNFRSF1B, VEGFA
